Paper: PMC7553780
Source: Rummagene, which extracts columns of genes from supplementary tables. Genes are given as human symbols even where the study used another organism, and not in the table's order.

Column: elife-57191-supp1.docx-1-GENE_REGION; elife-57191-supp1.docx-2-LIPID_FRACTION_Gene_region
Caption: Power calculations for the various analyses are presented in Figure 1 (site-specific cancers) and **Supplementary file 1**  Supplementary tables 1-8
Genes (6): APOC3 HMGCR LPL PCSK9 NPC1L1 LDLR
